Paper: PMC9912612
Source: Rummagene, which extracts columns of genes from supplementary tables. Genes are given as human symbols even where the study used another organism, and not in the table's order.

Column: 12967_2023_3961_MOESM4_ESM.xlsx-supplement_table_3-Neuron-like
Caption: cells in OS (n = 8758 cells) and found six distinct transcriptomic sub-clusters (Fig. **4**)  Additional file 4: Table S3. Signatures of each OS subtype
Genes (98): AADAT, AASDH, ANKRD46, ARFIP1, ARL9, ARPC4, BARX1, CACYBP, CBR4, CCND1, CEP135, CHIC2, CLCN3, CLNS1A, CLOCK, CPE, CPQ, CRYBA2, CTHRC1, CYRIB, CYTL1, DIPK1B, EGFL7, EPM2AIP1, EXOC1, FBXW7, FIBIN, FIP1L1, FNIP2, GAL, GASK1B, GLRB, GOLGA4, GTSF1, HOXD1, HPF1, HSPA2, HSPA6, IER5, IGFBP2, ISLR, KALRN, KIFAP3, LAPTM4B, LNX1, LRP12, LRRFIP2, LY6K, MDK, MFAP2, MFAP3L, MGST2, MLH1, MLLT11, MSMO1, NDN, NEK1, NOA1, NPW, PAICS, PAK1, PALLD, PDGFC, PDGFRA, PLRG1, POLR2B, PPAT, PPID, PRAME, PRSS21, RASL11B, RBP4, RIDA, S100A2, SCFD2, SCX, SEC13, SEMA3E, SFRP2, SGCB, SGMS2, SH3RF1, SLPI, SOHLH1, SPARCL1, SRD5A3, SRGAP3, SRP72, SYNGR1, TMA16, TMEM165, TMEM192, TRIM2, TSPYL5, TUBB2B, UBE2QL1, USP46, WFDC2

Column: 12967_2023_3961_MOESM4_ESM.xlsx-supplement_table_3-Immunogenic
Caption: cells in OS (n = 8758 cells) and found six distinct transcriptomic sub-clusters (Fig. **4**)  Additional file 4: Table S3. Signatures of each OS subtype
Genes (99): ACP5, ADAP2, AIF1, ALOX5AP, APOC1, ARHGAP18, ARHGDIB, BCL2A1, BIRC3, C1QA, C1QB, C1QC, C1orf162, C3AR1, C5AR1, CAPG, CARD16, CCL2, CCL3, CCL3L1, CCL4, CCL4L2, CCND3, CD14, CD163, CD37, CD53, CD68, CD74, CDK4, CORO1A, CPA3, CSF1R, CTSG, CTSS, CXCL2, CXCL3, CXCL8, CYBB, F13A1, FCER1G, FCGR2A, FCGR3A, FGL2, FOLR2, FTL, G0S2, GIMAP4, GPR34, HCLS1, HCST, HLA-DMA, HLA-DPA1, HLA-DPB1, HLA-DRA, HLA-DRB1, HPGDS, IL10, IL18, IL1B, IL1RN, LAPTM5, LCP1, LGALS9, LST1, LTC4S, LY96, LYVE1, LYZ, MNDA, MRC1, MS4A2, MS4A4A, MS4A6A, MS4A7, MSR1, NCF4, NCKAP1L, PLEK, PYCARD, RGS1, RGS10, RHEX, RNASE1, RNASE6, S100A9, SAMSN1, SLCO2B1, SPI1, SRGN, STAB1, TMIGD3, TMSB4X, TPSAB1, TPSB2, TREM2, TYROBP, VAMP8, VSIG4

Column: 12967_2023_3961_MOESM4_ESM.xlsx-supplement_table_3-Fibroblastic
Caption: cells in OS (n = 8758 cells) and found six distinct transcriptomic sub-clusters (Fig. **4**)  Additional file 4: Table S3. Signatures of each OS subtype
Genes (97): ABCC9, ACTA2, AEBP1, ASPN, BGN, C11orf96, C1R, C1S, CALD1, CAV1, CAV2, CCDC102B, CD59, CFH, COL12A1, COL14A1, COL18A1, COL3A1, COL4A1, COL4A2, COL5A3, COL6A1, COL6A2, COL6A3, COL8A1, COX7A1, CRISPLD2, CXCL12, CYGB, DCN, DLC1, ECM2, EDNRA, EGFL6, ENPEP, EPAS1, EVA1B, FAP, FBN1, FGF7, FLNA, FN1, FNDC1, FSTL1, GAS6, GGT5, GNG11, GPM6B, HTRA1, ID4, IFITM1, IFITM3, IGFBP4, IGFBP7, ITGA1, ITGBL1, JAG1, KCNE4, KCNJ8, LHFPL6, LPL, MXRA5, MYLK, NNMT, NOTCH3, OGN, OLFML2A, PDGFRB, PDGFRL, PLAC9, PLXDC1, PMEPA1, PRRX1, PRSS23, PTN, PTX3, PXDN, RARRES2, RGS5, RSPO3, S100A16, SELENOM, SLC2A3, SMOC2, SPON2, TAGLN, TES, TFPI, TGFB3, THBS2, THY1, TNFAIP6, TNFRSF1A, TPPP3, UACA, VCAM1, VCL

Column: 12967_2023_3961_MOESM4_ESM.xlsx-supplement_table_3-Chondroblastic
Caption: cells in OS (n = 8758 cells) and found six distinct transcriptomic sub-clusters (Fig. **4**)  Additional file 4: Table S3. Signatures of each OS subtype
Genes (87): ACOT7, ACTR3B, ADAP1, AFDN, AHNAK2, AKAP10, ALKBH5, ARID3A, CALN1, CAMK2A, CCDC144A, CCDC47, CCNE1, CEP76, COL11A2, COL2A1, COL9A1, COPS3, CRCP, CRIP2, CSAG1, CTAG2, DCAF4L1, DRG2, EEF1A2, EFNA1, EGLN3, EMC9, ENO2, ESPN, FABP3, FAH, FLCN, FMR1NB, FOLR1, FTSJ3, GBE1, GPAT2, GSTA1, HM13, JAG2, LRRC75A, MAEL, MAGEA12, MIA, MPRIP, MUC15, NAA11, NUDT14, OLFM3, PAGE5, PEG3, PEMT, PGAM2, PLD6, PNMA5, PRELP, PRPSAP2, RCOR2, RIOK3, S100A1, SCD, SCGB3A2, SCIN, SEC11C, SLC25A10, SMIM5, SOHLH2, SOX6, SPESP1, SREBF1, SSX1, STX2, TAC3, TACO1, TEDC1, TLE1, TMEM248, TNXB, TPD52, TUBA3E, TYW1, VKORC1L1, XAGE5, ZNF107, ZNF138, ZNF92

Column: 12967_2023_3961_MOESM4_ESM.xlsx-supplement_table_3-Adipocyte-like
Caption: cells in OS (n = 8758 cells) and found six distinct transcriptomic sub-clusters (Fig. **4**)  Additional file 4: Table S3. Signatures of each OS subtype
Genes (78): ABCA4, ABLIM1, ACSF2, ADGRV1, ARRDC4, BOC, CD36, CDH15, CDH2, CDO1, CHAD, COCH, CYFIP2, DAPL1, DIO3, DLEU7, DLX4, DTNBP1, EGR3, EMP1, EPCAM, FERMT2, FGD3, FLRT2, FRMD6, GABRG1, GAS1, GPC6, GPRC5C, GSTM5, GUCY2C, H2AC6, H2AC8, H4C8, IGF1R, ING1, ITGB8, KBTBD12, KHDRBS2, L3MBTL4, LRRC24, LUZP2, MEOX2, MYO3A, NALF1, NBPF26, NOTUM, NPY1R, NXPH3, ODAD4, PELI2, PLAAT3, POU6F2, PRKAR2B, PROSER2, PRSS35, PTPRZ1, RNF212B, SAMD4A, SAV1, SCARA5, SEMA4A, SLC36A2, SLC41A2, SLC8A3, SMOX, SORBS2, SP6, SPICE1, ST8SIA1, SYNM, TMEM196, TMEM200C, TMTC1, TOB1, TSPAN2, TTC23, WDR72

Column: 12967_2023_3961_MOESM4_ESM.xlsx-supplement_table_3-Osteoblastic
Caption: cells in OS (n = 8758 cells) and found six distinct transcriptomic sub-clusters (Fig. **4**)  Additional file 4: Table S3. Signatures of each OS subtype
Genes (84): ABHD15, ADRA1A, AGAP2, AGMO, ANKRD30B, ARHGAP10, ARHGEF25, ARL1, AVIL, B4GALNT1, BCAR3, BDNF, BLTP3A, BYSL, C12orf56, C1QTNF1, C6orf89, CCND3, CD248, CEACAM1, CHPT1, CKMT1A, CKMT1B, CNNM4, CNTN6, CTDSP2, CYP27B1, CYYR1, DCTN2, DTX3, EEF1AKMT3, EGFLAM, ENAM, FBN2, FKBP5, FLRT3, FST, GABRB2, GALNTL6, GLI1, GLRA3, GNAO1, GNPTAB, HHIP, JAKMIP2, KCNB1, LRIG3, MBD6, MED20, METTL1, MLC1, OARD1, OS9, PCDH11Y, PCDHGA3, PDE6A, PI15, PIP4K2C, PLEKHG4B, POU3F4, PRB2, PTCH1, PTCH2, R3HDM2, S1PR1, SCUBE3, SEZ6L2, SLC16A2, SLC16A7, SLC34A2, SLC44A5, SORCS1, SOSTDC1, STEAP3, SUSD5, TAF8, TBC1D3B, TMEM229A, TMEM35A, TRABD2A, TSFM, TSPAN31, USP49, UTP20
